Paper: PMC11304514
Source: Rummagene, which extracts columns of genes from supplementary tables. Genes are given as human symbols even where the study used another organism, and not in the table's order.

Column: etm-28-04-12664.nxml-Table_I-Gene
Genes (7): MAPK3, METTL14, MAPK1, MAPK8, RBM15, VIRMA, CBLL1
